Paper: PMC4464909
Source: Rummagene, which extracts columns of genes from supplementary tables. Genes are given as human symbols even where the study used another organism, and not in the table's order.

Column: v1.xml-Table_1-Gene_symbol
Genes (13): PTHLH VEGFA MMP13 THBS1 COL1A1 IGFBP5 ITGAV NEDD9 PMEPA1 DKK1 ADAM19 ID1 CCN2
